Paper: PMC2917903
Gene lists read by software from the paper's tables and supplementary files (Rummagene). Names were converted to human gene symbols, whatever the organism studied; row order is not kept.

Column: v1.xml-Table_3-Allelesa
Genes (22): ADAMTS17, ADGRV1, ARHGEF18, BMS1, CCDC170, CDK5RAP2, CKAP5, CSMD3, DRD1, ESR1, FBXL17, FGF14, LCE1B, LCE4A, LRP5, PPP2R2A, PRR16, RBMS3, RPS6KA5, SALL3, SAMSN1, SPTBN1
